Paper: PMC11984888
Source: Rummagene, which extracts columns of genes from supplementary tables. Genes are given as human symbols even where the study used another organism, and not in the table's order.

Column: ADVS-12-2414230-s005.xlsx-clusters_and_markers-Gene_names; ADVS-12-2414230-s005.xlsx-raw_data_corresponding_to_Figur-features_plot
Genes (80): NEFH, NOTCH1, TSHB, DLG4, TNC, MKI67, SLC6A1, PITX2, GFAP, STMN1, GAD1, TBX19, OTX2, UBE2C, CDCA3, SLC1A3, GAD2, ACHE, VIM, COL3A1, LHX3, LRTOMT, BIRC5, PROP1, EPCAM, CCNA2, NKX2-1, HDC, PITX1, CENPF, COL25A1, CRHR1, COL1A2, GRIN2B, PBK, DRC12, CCNB1, COL1A1, SYT1, DLX5, SYP, SIX1, FABP7, DRD2, GRIN1, SLC32A1, HMMR, RBFOX3, CRHR2, SOX2, STMN2, TUBB3, DCX, POMC, NES, TWIST1, CDK1, TFAP2C, CCDC74A, FSHB, POU1F1, TH, CDH1, GABBR1, NR5A1, HES1, SPC25, CCNB2, CGA, GATA3, TOP2A, MAP2, SOX9, NEFM, PRL, CKAP2L, CDH2, RAX, TFAP2A, CCDC74B

Column: ADVS-12-2414230-s002.xlsx-Sheet1-ligand
Genes (175): NRXN1, SEMA3D, JAM2, PDGFC, FLRT3, KITLG, TGFB3, SEMA3A, LAMA4, PTN, COL9A3, NECTIN3, TGFB1, PDGFA, TGFB2, ANGPTL4, COL4A6, SEMA3C, FN1, PSAP, NRXN2, LAMA3, SLIT2, PCDHB16, OCLN, LAMC2, WNT4, LAMB2, FLRT2, LRRC4B, ANGPT2, CD46, NTN4, SEMA3B, AREG, NECTIN2, FGF7, PRNP, DSC2, IGFBP3, EDN1, TGFA, JAM3, TENM1, CDH1, PCDHB5, JAG1, SDC2, VSIR, COL3A1, SEMA6D, CADM3, NAMPT, CD99, PTPRS, GJC1, C5, NCAM1, EFNB3, NCAM2, NRG2, LPAR1, TULP1, NRG3, SLITRK6, BDNF, TUB, SDC1, COL9A2, CLDN3, AGRN, C1QL1, GAS6, ADM, COL1A2, WNT7B, SLIT1, DSC3, WNT9A, TAX1BP3, EFNB2, ENHO, JAG2, MDK, DLL3, THBS4, NEGR1, COL6A1, PCDHA10, POSTN, BMP2, PCDHGB6, L1CAM, WNT2B, SEMA6A, COL4A2, GRN, FGF9, COL4A5, TENM4, WNT5A, EFNA5, FGF18, PPIA, SEMA5A, CADM1, TENM2, COL9A1, DLL1, THBS1, TGM2, PCDHB2, EFNB1, SLITRK5, GDF11, CLDN1, COL6A3, TENM3, GJA1, COL6A2, CDH2, FLRT1, PTPRM, LAMA2, LAMB1, NTN1, PLAU, F11R, CD55, FGF2, LAMA5, COL4A1, WNT10A, INHBA, SLITRK2, DLK1, CEACAM6, TNC, CNTN1, GDF15, LRFN5, VEGFA, PROS1, EFNA1, WNT5B, EFNA4, LAMC3, NRXN3, LAMB3, SEMA4A, ANGPTL1, LRRC4C, BMP7, COL1A1, IL11, NRG1, LAMC1, SEMA4D, HSPG2, SEMA5B, MPZL1, SPP1, WNT6, PDGFD, HBEGF, EGF, CDH3, THY1, APP, LAMA1, PCDHB9, CDH12, CDH4, SEMA3F, NECTIN1

Column: ADVS-12-2414230-s002.xlsx-Sheet1-receptor
Genes (160): PCDHB2, CDH11, F11R, CLSTN3, SORL1, NTNG1, LRRTM2, ADGRB2, CD99L2, NCAM2, PCDHB9, EPHB2, CLDN3, VCAM1, JAM2, NTRK3, ADGRB3, GABBR1, EPHA7, CDH2, CDH1, ROBO2, EPHB6, NOTCH2, DSCAM, JAM3, SV2B, KDR, FZD8, AXL, CADM1, FZD1, RORB, TMEM219, FLRT3, FZD6, GRIA4, PLXNB1, DCC, EPB41L1, MPZL1, GJC1, PILRA, NECTIN2, PCDHB16, CD44, ADGRL3, NECTIN4, GRIA1, NTRK2, GRM3, CLSTN1, PLXNB2, NEGR1, GRIK2, BSG, NOTCH1, CADM3, FLRT2, UNC5B, TNFRSF21, SDC4, PCDHGB6, ALK, KIT, PTPRD, JAG1, RORA, EPHA2, L1CAM, EGFR, DSG2, TGFBR2, MERTK, PCDHB5, EDNRB, CALCRL, ROBO1, PILRB, EPHB1, PTPRZ1, CNR1, PLAUR, FGFR3, GRIK3, PPARA, LRRTM4, UNC5C, NLGN1, ERBB3, EDNRA, CADM4, CEACAM6, PLXNA1, FZD2, PLXNA2, GPR19, ADGRA2, PTPRS, ERBB4, PLXNA4, NCAM1, SDC1, EPHA3, GRM7, NR1H2, ADGRG1, EPHA5, MCAM, ADGRE5, FGFR1, PDGFRA, PTPRF, CDH4, NRCAM, EPHB4, GRIK1, NOTCH3, ADGRL2, FGFR2, ADGRL1, PCDHA10, SORT1, FLRT1, FZD5, NECTIN1, CDH3, NUCLEOLIN, GJA1, GABBR2, CD47, EPHA4, SDC3, CD226, EPHB3, PLXNA3, GRM5, FZD3, PTPRM, AR, IGSF11, DAG1, UNC5D, PDGFRB, DSG3, FZD7, OCLN, ADGRG6, CLSTN2, CLDN1, LRRTM3, CD99, GPR37, SV2A, GRIA2, NECTIN3, NLGN2, LRP1, SDC2, C5AR1

Column: ADVS-12-2414230-s001.xlsx-Sheet1-features_plot
Genes (51): TBX19, NR5A1, SYP, SLC6A1, FSHB, SOX2, DRD2, RAX, CRHR2, SOX9, SLC32A1, NES, FABP7, DLX5, MAP2, ACHE, POMC, PRL, NEFM, CDH2, SLC1A3, VIM, PITX2, LHX3, HDC, STMN2, PITX1, CDH1, DLG4, PROP1, CGA, GAD2, POU1F1, TUBB3, TH, DCX, TNC, STMN1, GAD1, SYT1, NOTCH1, COL25A1, SIX1, GFAP, RBFOX3, NKX2-1, GRIN2B, HES1, NEFH, EPCAM, GABBR1
